Paper: PMC9674647
Source: Rummagene, which extracts columns of genes from supplementary tables. Genes are given as human symbols even where the study used another organism, and not in the table's order.

Column: 41467_2022_34556_MOESM16_ESM.xlsx-UC_noise_up-Unnamed_0
Caption: 11 genes (0.4%) showed reduced levels of these junctions (Fig. 5d and Supplementary Data **13**)  Supplementary Data 13
Genes (393): UTP25 POMP APH1B B4GALT7 GEMIN2 USPL1 BTNL9 CACNA1F NHERF2 ZNF92 PTPN12 NISCH ILF3 PRPF3 ACTR3 SP1 RAP2B EIF2S3 NIT2 PKD2 XYLT2 ZNF865 YKT6 POLR2A PRDM2 ZNF502 ZNF280B PIAS4 FRMD8 TAPBP IFT81 CLEC18B OTUD3 RSAD1 RBCK1 ARPC2 ZFP36 PMPCA FGFRL1 UTP18 PPP2R2D TMEM126B ZDHHC16 ITM2B ZNF880 LUC7L3 MLLT1 DRG2 RAD23A MYH3 GDI1 NUP93 CIAO1 PXK MAP7D1 CCDC28A GTPBP3 ZRSR2 PTPN6 B4GALT2 NDUFV1 CPD CMTR1 ARRDC2 NOLC1 SART1 SMYD5 COPG1 SEC24C NKX2-3 PSMC6 ZNF274 RELB CDCA8 THOP1 CHMP7 PCYOX1L XRN2 BRPF1 CCM2 CARD19 RBM17 KMT2B PKP3 PPFIA3 ARMCX1 TLCD3A SMAD6 TRIM8 FGFBP1 NCAPH2 TPSAB1 GPHRB CRTC1 STIP1 SRP72 SIGIRR CDKN1A NDUFAF8 SUB1 SPDL1 OFD1 AFMID DYNC2I1 ASPSCR1 NASP AP1M1 PNRC1 TARDBP DNAH14 CEP192 PSMC1 SCML1 TENT4A ICE1 MTMR1 CAMSAP2 GTPBP6 KLHDC8B MAN1A2 MOCOS RHBDD2 YTHDF3 WDR75 ZNF37A RRP1B BTN2A1 ARPC5L MAP2K3 PTK2B RIN3 QTRT1 METTL22 TMSB4X SLC50A1 CNDP2 ZNF70 CAD SNX11 HERC6 AKR1A1 NUP85 GINS1 FIG4 CPSF6 TMEM175 ZDHHC17 SMARCD1 SET ZNF517 MICALL1 ZNF398 RAB8B CARMIL3 STX4 CDC34 LMNA EVI5L ZNF568 USF2 TIMM29 KLHDC10 TCERG1 CCDC85B SRL TAF8 USP13 ALDOA VGLL3 HLA-DQA1 ETNK1 PPWD1 CLPTM1L FXN TRIB1 ZC3H18 NBPF9 RECK TOR3A TLR7 WASHC4 HCFC2 GYG1 SLC29A1 TARS1 PBX3 NOC4L AKIRIN1 AGO4 SERPINH1 HPX OSGIN2 RCOR3 TALDO1 LMNB1 ARK2N NEDD1 ZNF594 MARCHF6 IFT122 USP11 TMEM208 FAM50A TBK1 KLHL4 PMS1 FHIP2A PLEKHB1 ALCAM ZKSCAN5 USO1 PLD2 DNAJA3 TMEM214 FAM199X RAP2A XPO7 ACO1 PPIF SMYD2 USP5 PGD WHAMM PIN1 BIK MLPH MIGA2 CIC SPRED1 INTS15 NKD2 R3HCC1 ATIC IGHMBP2 BCKDHB ZMIZ2 INSL3 ZNF454 ATP6AP1 UTP3 PGK1 GUK1 HMGA1 MDK MELK RBBP6 TRIO SFXN2 LIAS ULK1 IRF8 ATF7IP MR1 RRP1 WRNIP1 GGA1 VPS45 ATP6V1B2 TXNDC15 PARP3 IRAK4 HLA-E HMCES VPS18 UBXN4 NUDT1 EFCAB12 OSBPL6 AP3M2 CPSF3 MED18 CMPK1 ORC3 CPSF2 H2AX SYK UPF1 LRCH1 IPO13 ZNF239 DHX9 SFN COLGALT1 IFT54 NCLN ANAPC4 E2F4 PMS2 PIK3C3 ZNF101 UFM1 SRSF5 NAT10 CALD1 LRRC27 ASXL1 FPGS FBLN2 ANO7 CAVIN1 RRAGB SS18L1 GID4 TBP HDAC6 KDM4B IFI35 DPF2 PSEN2 TVP23B TPD52L2 TRIM56 TTPAL ELP2 GCAT RANBP2 DZIP3 SDCBP INSIG2 RAB26 HFE GIPC3 RIBC2 TTLL4 UTP11 KIF22 ACAD8 CFAP36 SRRT ZNF211 ATP2A2 PPRC1 PIGG MED21 MAEA ZFYVE16 POLA2 TXLNA EMC2 LRP10 POLI TRIM28 DNAJB6 PHAX PARVA GSDMD SUCO ANXA3 GNL3L COPS4 MTG2 MAN2B2 PRR14 POGLUT1 CNKSR1 RASD2 FAM91A1 ZDHHC8 MSMO1 KCTD15 GRK2 CD276 PCYOX1 STRAP ZNF845 MET SUDS3 AHCYL1 B4GALNT4 NUP205 PARP8 SMARCAD1 ATAD3A CCDC120 TRMT11 SEC61B GMDS IGFBP2 RBPJ CYP4F3 TPP2 CR2 CDS2 DAG1 SRF LCN12 DHODH TFG NDOR1 TAF1B PHF2 STT3B NAPG
